Source: Rummagene, which extracts columns of genes from supplementary tables. Genes are given as human symbols even where the study used another organism, and not in the table's order.

Genes (11): E2F1 E2F2 E2F3 E2F4 E2F5 E2F6 E2F7 E2F8 IGF2BP3 METTL14 METTL3
Column: 41598_2024_67021_MOESM2_ESM.docx-1-Gene

Paper: PMC11239653
